Source: Rummagene, which extracts columns of genes from supplementary tables. Genes are given as human symbols even where the study used another organism, and not in the table's order.

Genes (937): UBE2S H3C4 ROBO2 RGS2 CRIP1 BCL6 TMEM204 TUBB4B GASK1B HSPB2 ABI3BP PLCL1 PRELP DPYSL3 LHX9 IER5 SPRY1 SBDS ADGRF5 C1S SAT1 TUBA1A H2AC20 GREB1 LDB3 CAMK2G DYNLT1 PSMC5 CAMK2N1 ANG MPHOSPH8 RGS5 MT-ATP8 RPL36 MGST3 TNS1 APOA1 RPL36AL ANKRD36C ABCA8 GOLGA8B FOS CYCS NDUFB10 RHOBTB3 TRIM24 PSMB6 CAP2 MAG LAMC3 CD9 NPC2 A1BG ARPC3 APBB2 RGS22 PTK2 AOC3 SOX13 NAV3 MATN2 OFD1 TYRO3 SH3BGRL BGN FHL2 ATP5F1E DSTN PDE1A CDH11 EIF3F CEP290 RASL11A CPE ECRG4 SGK1 SMIM10 LMOD1 INF2 SLC16A9 TCIM CSRP2 ING2 TSPO PDGFD PPP1R15A KCNJ8 COL6A2 S100A11 PRKG1 BEX3 ACTA2 TGFBR3 ARX EZR PDLIM5 NEURL1B UACA APOD KHDRBS3 TSC22D3 COXFA4L2 POMP TGFB1I1 MYADM ARHGAP1 CAV1 NFE2L2 RIC3 B2M PFDN2 NOTCH3 DAAM2 LDHA NCAM1 PPP1R14A SARAF TSHZ2 MIS18BP1 GALNT10 OGA SCN7A RBPMS2 ST13 AFDN PKN2 LTBP3 WTIP HLA-A ALDH1A1 CCN2 TXN CMYA5 SERPINI1 ITGA7 C1QTNF1 TM4SF1 UBB IGFBP4 TPM2 TSC22D1 EPS8 MT-ND4L ATP1B1 AKAP17A NOL3 PRP4K FOXN3 IGF2 SPINT2 TAGLN2 PTMA PEG10 RB1CC1 ATF6B S100A10 MT2A PRPS2 NSD3 KLHL23 IFITM3 ACTB PET100 OSR2 GATM NAA38 ACTG1 ADGRA2 DBI EHBP1 CHMP2A MYO1B PCSK7 NR3C1 EML5 TCEAL4 ITM2A SRRM2 COL4A1 RAPH1 BNC2 EPHB6 CHMP5 FKBP5 NRGN NDUFB2 CDK13 HOPX MACF1 RIF1 KLF6 MT1X MCAM MMP23B SIGLEC11 LAMA5 CHD6 GADD45B INPP4B SCD5 RPS29 ZNF703 H2AJ SERPING1 RRAD SRSF11 PAXBP1 RPS16 RCAN2 TACC1 FAT1 ERRFI1 HSPA5 CEBPB SAP18 ASIP TFDP2 IER2 CFD FNBP4 BTG1 GUCY1A2 SOCS3 PPP1R10 MT-ND6 RBM25 TOMM20 MAFB FAM162B NBEAL1 NIPBL ROCK1 CPXM1 KRT18 UBA2 GPBP1 CCBE1 SHPRH RAMP2 RBM26 A2M MYLK CHD9 REM1 ZNF431 COL1A1 COL1A2 LRRC10B H1-4 SVIL HIGD1B INSR USF2 COX4I2 EPAS1 OMD ARHGEF7 OLFML3 TPM4 NSG1 CCND1 SMC5 NR4A2 ENPEP TSPAN6 PLAC9 IMPDH2 GJA4 CKB HSP90AB1 SLC4A3 RGCC GADD45GIP1 TTLL7 TPPP3 DUSP1 RPL23A MICOS13 NES MRC2 TLN1 LINGO1 SELENOP ARRDC3 FAU HRC FABP4 RPL4 SLC25A3 CRYAB APOE MFGE8 MGST2 FOXC1 ARHGDIB CALR SAT2 PNISR RPS27L DYNLRB1 PICALM HSPB1 TCF21 WIPF3 SNCG SLF2 SOD3 DLC1 FCGRT AHI1 ZNF207 PIP4K2A KIAA0040 SH2D4A ARLN SLC8A1 COBLL1 BCLAF1 POLR2L ARID5B KANK2 CNN1 PDGFRB MAP1B JAG1 PTEN PSMD8 ID2 ISLR LAMA2 RPL18A SFRP4 MDK CCN5 COL6A1 MYLIP CYB5A SORT1 LURAP1L MEF2C CAVIN1 MEF2D PPP1R14B H3-3A TTC3 CLDN11 GATAD1 PDCL3 HSP90B1 LRRC17 ABCA9 NR2F1 RFC1 IRF1 TIMP1 NDUFA1 ARHGEF17 ATP1B2 PDCD4 MXD4 COXFA4 NIBAN1 MYH11 CD63 PCM1 MYC GOLGB1 FOXS1 RPL7 GUCY1B1 MARCKSL1 CCDC3 ATP5MC3 LY6E COL4A2 TUBB CTSF PLCXD3 ARHGAP10 BAZ2B ATP1A1 MAOB PLD3 DRAP1 SCAPER RASL12 SELENOW APOLD1 HLA-C TIPARP DENND5B TBX2 PLEKHA5 RPS21 PGM5 FGF7 SPRR2F OGN HACD1 PHLDA2 RPL13A NR4A1 HS3ST1 ZNF638 PSMA7 CD44 MAP3K5 TINAGL1 PDLIM2 SGCA ETS1 NTRK2 ZEB2 CCDC102B PDGFRA NDUFS6 MOB2 CRIP2 NFIX RND3 HCFC1R1 MAP1LC3A RHOB HSPA2 AXL VASP ZFHX3 CSRP1 JMJD1C NDUFS5 MSRB3 OAZ2 EDIL3 YBX1 FOXO1 KLF3 NDUFA12 GLUL MPRIP PDGFA PHIP GATA4 CSPG4 MRPL33 ALKAL2 BLOC1S1 MTUS1 SOX4 MAP3K20 DAAM1 AOPEP PTN DDX17 CDKN1C IFI27 SH3BP5 RERG DGKG PTP4A3 PRDM2 PFN1 POGZ GSTP1 NAP1L1 GPRC5C PDLIM1 DDAH2 FABP5 DNAJB4 SERTAD1 SLC25A37 CENPC ATP5ME PDE5A CCDC68 C11orf96 GSTA1 RSL1D1 CLMN ESAM LHFPL6 LGALS1 SEPTIN4 SETD2 ATP5MF PLS3 FGD4 ISYNA1 LMO4 TCEAL2 AKAP9 ATF3 NEXN ANGPTL1 GOLGA8A GTF2I HIP1 NDNF CD55 TMSB10 H1-2 MYH9 RPS11 ARHGAP21 EMP2 NDUFB1 DYNC2H1 MT1A CSDC2 SUB1 COX7A1 KMT2A SELENOM NOVA1 ID3 C12orf75 RAB20 ABCA10 B3GNT2 RDX ANO1 CYB5R3 FHL5 AGTR1 PDLIM7 MFAP2 FILIP1 GUCY1A1 KLF13 NDUFB3 ATP5PO EPHX1 PGF ARHGAP29 NRARP CITED4 BICD1 RRAS RNMT TOB2 ANKRD11 RPS20 PHLDA1 GEM PENK IL32 TTC14 PLN HSPB6 BAG1 YWHAH ARID5A DST MYL12B SFRP1 ANGPT1 TRABD2A RGS7BP CAVIN3 COX6A1 SLIRP PMEPA1 TBC1D1 PLIN5 MYCBP2 WFDC1 TSPYL2 KLF9 COX7B PLEKHH2 RNASE1 RAPGEF5 BCAM APLP2 HLA-B PDE3A LGALSL PPFIBP1 TCEAL9 ARHGAP42 ADIRF CFH CRISPLD2 NFKBIZ LRP1 CTNNAL1 CD59 PLAAT3 MMP2 TCEAL1 CXCL12 DMKN DENND3 KRT19 FXYD1 TUBA1B CAV2 GPX3 CCN1 RPS26 ZRANB2 NDUFB4 PRNP S100A16 ACTN4 COX17 CLIC4 VCAM1 ABCA6 PLXDC2 MXRA8 ITPR2 CYTH3 MAP3K7CL CPM NFASC PPM1K STT3B FOXL2 TXNIP RPS24 ATOX1 ITGA1 SMS SLC38A2 RESF1 MSH6 TAGLN NUDT4 PNN FRY MYL12A PPP1R12A GPR20 SLC38A11 PHF14 SPARCL1 CDH6 CHCHD10 MSN HNRNPA1 HTRA3 FBLN5 HAND2 JUND PEG3 SERPINF1 MGP ITGB1 XAF1 SLC6A6 TGFBR2 HES4 GOLGA4 CNTLN UBL5 GUK1 RPL28 PHPT1 TNXB SYTL4 ARPC2 PPP1CB RBP1 CFL1 NFIC MORF4L2 IRAG1 HAPLN2 HMOX1 RBX1 CALM2 NDP WDR74 RRBP1 PHF3 FOXP1 RGS16 CALM1 JADE1 TRIP11 TAF1D MAT2A NDUFA13 TMEM51 CDKN1A CLIC1 QSOX1 PIN4 KCNE4 ADD3 ATP1A2 CLEC2B SMOC2 RASD1 ISG15 HSP90AA1 MPG CRTAP MSI2 AKAP13 SLC2A3 STMN1 ALDH7A1 RPL9 EBF1 PLAT ZNF493 SYTL2 PRRC2C ATP5MK TMSB4X PARM1 FLRT2 MTHFD2 YWHAZ TSPAN5 H4C3 UTRN AASS PHLDB2 PHF6 RASGRP2 NCK2 CHD3 FN1 MCC CHL1 GAPDH CCDC107 TNS2 COX6B1 RBM5 RPLP0 GGCX RWDD4 FBLN1 EHD2 EMILIN1 CANX YBX3 FBN1 PLTP CCDC85B CCDC50 MYOCD PSAP IGFBP3 CRIM1 SSBP3 MRPL52 KMT2E SPARC NAMPT DCN RNF152 VLDLR SEPTIN7 CD22 LUC7L3 SMARCA1 VMP1 SEC31A FMNL2 DDX5 CASQ2 FLNA ASH1L MICOS10 EFEMP1 ACYP1 RAMP1 BRD10 RPLP2 MLXIP DAB2 NBL1 ZNF292 NET1 TLE1 ATP5PD BEX2 GABRG1 GSTM5 NPHP3 CELF2 COX14 SLC25A5 GJC1 GCC2 ENG BOD1L1 MAPRE2 N4BP2L2 GLIS3 NRP2 C1orf54 SERPINE2 ZFP36L2 MYL6 SPRY2 ARPC1B SULF2 CDS2 SLCO3A1 WNT6 TIMP3 ZBTB20 PODN COX7A2 SFPQ LZTS1 HTRA1 HLA-F PTK7 CMBL AKAP12 HERPUD1 LITAF ZNF714 NKTR MYL9 PDIA3 NRP1 OBSL1 CHCHD2 FAM241A ID4 KGD4 IGFBP7 CYSTM1 DGKH ACTN1 WSB1 UBXN1 MIF RYK ZFP36L1 ANKRD36 ZKSCAN1 PBX3 VEGFA LPIN1 TIMP2 ANGPTL5 LMNA RPS2 ARPC1A BNIP3L NDUFB7 ECHDC2 PWWP3B SMARCD3 SYT1 ATRX C1R RCSD1 ARPC5 FRZB RNPC3 TCEAL3 ZNF83 SERF2 NT5DC2 TIA1 KLHDC8A RAD50 KIDINS220 GADD45G IER5L BASP1 ELOB NDUFAB1 COL16A1 TMEM47 EPHA3 EVA1B DYNLL1 HES1 LGI4 SIMC1 TCAF1 STAR GNAS COL6A3 TSHZ1 C7 MT1M TUT4 S100A13 TMEM98 TPM1 SLC40A1 SECISBP2 CAPZA2 FOSB RBMS1 CD151 TOB1 RERGL LTBP4 SEC61G ITM2B NFKBIA RPL23 SLIT3 ADCY3 ZFP36 ABLIM1 FGFR1OP2 COX6C MGLL S100A4 SORBS3 HSPA1A KCNA5 TESC PDLIM3 RUFY3 VCL IMPA2 LGALS3 MT1E PKIG PSMB1 IGFBP6 BPTF RARRES2 LBH SMARCA2 ILK COL18A1 RPSA SLC25A4 PLA2G5 COX5B BDP1
Column: 41467_2020_14936_MOESM3_ESM.xlsx-Variable_genes_Orig_Ident-Supplementary_Data_2_Cell_Ranger_metrics_and_gene_expression_analysis_of_sorted_ovarian_cortex_cells
Caption: isolated such cells using polyclonal Ab (ab13840, Abcam) targeting the C-terminal domain of DDX4 protein11,13,14,**2**  Supplementary Dataset 2

Genes (1772): SELENOH RNASET2 RANBP2 LGI4 NDUFA13 DCN MGMT KDELR1 CELF5 TMA7 MPRIP LMAN2 GJA4 KPNA6 ADH5 TERF2IP STMN1 IRF2BP2 CLTC PTGES2 FAM171A1 PTBP1 RPS17 GAS1 API5 MTPAP NBPF1 VAMP5 ESCO1 RGS2 LAMP1 MRPL42 APOD HEMK2 NHLRC3 PARD3 STXBP5L FN3K PLD2 CPNE3 DLC1 JAG1 ECPAS SUPT6H OGG1 RPS6KA5 FEM1B SUMF2 METTL26 CLIC4 ECRG4 LGALS3BP RWDD1 RPL18 SPIN1 SNRPD3 BTG3 PARP1 PAPSS2 MAP7D1 BIRC2 MAGEF1 CHTOP WWTR1 MFAP2 LAMP5 PARVA SETBP1 ACTN1 CD9 EZH2 LDAF1 RP9 FBXO21 FAM3C MRC2 TOLLIP PCBP1 SFRP4 SLC2A4RG SH2D4A SF3B5 NIT2 ADCY3 LPIN1 RPS20 AGFG2 STAT2 HSPB6 HNRNPAB PRKACA EIF4A1 VLDLR C1orf54 ZNF556 TRIM24 APOC1 RARS2 WT1 GSN CCDC3 UNC50 UBE2H IL6ST PRSS23 PTP4A2 COA1 MAP3K5 PPP1R12B FZD7 PSMD1 EVA1B KLF15 ATP5F1E TSPYL1 ROBO2 TMEM230 PTP4A3 NET1 PLAC9 VASP HOPX SF3A3 CPSF2 PCBP2 ELOB AASS KTN1 ETFRF1 RAB5C MRPL24 SIN3B SLC40A1 LHFPL2 SAV1 SH3BGRL3 MLLT6 USP53 RRAGC CCS KHDRBS3 TULP4 MESD FILIP1 CLTB PPHLN1 NUP188 CPSF7 TOP1 RMND1 NSMCE3 QKI PRPF38B PHLDA1 NFKBIZ HSPA1A H1-2 OTUB1 COL1A2 FIP1L1 PPIG COQ8A PPP2R3B OFD1 CEP295 IFI16 CRIM1 CDH6 POLR2L HDAC1 MTURN SMARCC1 NAMPT NFIC SMU1 ANKRD13D TSLIG1 TSC22D3 TLR5 TLK2 NUCB2 GOLGA2 ALG8 ADPGK ZMYND11 ECH1 NSMCE1 RNF126 COXFA4L2 JUNB DNTTIP2 AKT1 LRIF1 ATP1B3 CCND1 CNPY3 EDF1 NDUFA1 FUBP3 DNAJC24 EXOSC3 CAV2 CD47 HLA-F LRP10 GANAB ELAC2 IGBP1 ARPC1B CEBPD COX4I2 AMHR2 MXRA8 TSC22D1 GTF3C1 PSMC3 PSMC5 IL17RC GRSF1 NFATC2IP CLCN2 TMEM129 RARRES1 IMMT MRPL33 ECHS1 RANBP1 UQCRC2 EPAS1 PRPF3 PLSCR4 CTNNB1 DCTD RO60 SERPINI1 TSR2 IFITM1 SPRY1 SSNA1 GADD45GIP1 CRTC3 DNAH1 CCDC102B PUF60 ZC3H6 STK24 H2AZ2 TEAD1 COL18A1 CLASP2 SIKE1 IFT25 ENAH PLN ASAP1 NREP NDUFAF2 RNMT IFITM3 UBL5 PDCD4 NF1 DYNLT3 CARF PHLDA2 HDAC3 SUMO2 NEO1 UBE2D3 RBM28 CCDC59 PYROXD2 SNX6 CRIP1 LHFPL6 GTF2IRD2B CTSC GPX4 ARF4 EIF2S3 ZNF791 FOSL2 QPRT MRPS23 RAB14 PPP4R1 NOSTRIN TUSC1 UBE2L3 REEP5 TMEM260 IDH3B KLF13 GK5 SSBP4 AKNA ATP5F1C FRYL NECAP2 COLEC11 ACAA2 RBM43 EEA1 C19orf25 HLA-B GMPS ACTR2 MTLN MGAT1 HSCB MAD2L1BP DUT PDE3A DDX42 BOD1L1 TPPP3 PSMB8 TMF1 HDGFL3 EIF2AK2 RPH3AL GRB2 BCAM HTATSF1 PLEKHA3 RPL7L1 SPATS2L ALMS1 HSPB1 EIF4E MT-ND6 RBM17 EWSR1 SMARCD1 B4GALT1 SGK1 GOLGB1 VDAC1 STAT6 ARIH2 TMEM234 CUEDC2 LGALS1 DTX3 NHP2 PDLIM2 EFHD1 RNF5 CPSF6 DGKH ZNF33B HPRT1 MARK3 CNP ZBTB1 NFX1 RNF146 TCF25 RPL26L1 SFRP1 LAMB1 TM9SF3 RBCK1 C1orf174 ADSS2 SH3PXD2A DCLRE1C FRZB UPF3B RUFY2 CSNK1A1 BOC PLAT DENND5A DDX5 TTC28 SELENOK AZI2 C1S COL4A1 TMEM39B MLLT10 TWF2 CHPT1 HNRNPA1L2 NLGN2 PDS5B RASL11A CD74 RNF7 THRA PSMC4 ZNF292 HIGD1B SRSF11 IL32 IER5 AOC3 PEX14 HOXD8 PRDM2 PUM2 OGA FAM241A TTC32 PLK2 MARCKS NES ELP6 RUSC1 ST3GAL1 NDUFV3 RABGAP1 MIS18BP1 YPEL4 PPP1CB NUDT4 DMTF1 BSDC1 SUB1 SCAF11 LONP2 UNG DHRS4 PTGDS MTERF4 LGALSL DDX17 FABP5 RAPGEF3 TCP11L2 NYNRIN GBF1 DIDO1 HLA-A TPM1 CCDC127 WNT6 GGA1 PCSK7 ADAMTS5 CATSPER2 ANGPTL1 DST MYL12A PPIP5K2 VHL PSMA4 EMP2 LAMTOR1 IFI6 RCOR3 TRAF5 WDFY1 AGO2 NDUFS8 ETS1 VPS29 COXFA4 LRP1 CHM YIPF4 EMILIN1 ANKRD54 ARPC4 NEK9 ZRANB1 BBOF1 KLHL24 PTPRD NKTR RPL17 VPS35 C11orf96 MCC LEMD2 CLINT1 CTBP2 ANP32A ACADVL TRIP6 SMCHD1 POLR1H SFT2D2 MST1 FAR1 CTNNA1 LIMS1 PDLIM1 NDUFB9 WDR74 PCBD1 RABL2B CEP44 MDH2 HSBP1 SNRNP35 EMC7 BAZ1B VRK3 TMOD1 APPL1 CUL3 H3-3A FRMD4A CDK5RAP3 EMP3 STAG2 SNRPC TMEM256 ATP5PO DMD GGCX UQCC3 CAB39 DNAJC19 ZBTB38 NCK2 ST13 PER3 SPRY2 ARL5B CSGALNACT1 ZNF595 CCDC85B OLFML3 HDAC7 RBMX2 JOSD2 UBB NKAPL ST7L NSL1 UBR5 DBI SLC9A9 FUCA1 SNRPB FBN1 ZNF106 SLK ZNF660 SKA2 SECISBP2 SERF2 JRKL RIC8A MED23 MCL1 NDUFS5 NTAN1 PDZRN3 FDFT1 PFDN1 FXR1 YAF2 SPRYD7 PRR4 RICTOR CIZ1 PUM3 ZFP36 SMDT1 PDLIM3 DRAM1 ANAPC16 ACYP1 PKDCC PCF11 COX14 GPR161 TXNIP C5orf24 RAD51B ARHGEF28 TM9SF4 APOLD1 DAD1 PSMD8 BKGD SRSF4 SRSF5 FBXO42 PRRC2C PPP1R12A CHD6 GSTT1 HLA-E ZC3H11A ERCC3 CZIB GUCY1B1 MT1X PPARA ASAH1 CBY1 RNF13 GALNT1 KANSL1L AHSA1 PITHD1 MLXIP DDX4 GAPVD1 BEX4 PDCD6 OSBPL1A ISYNA1 SLC25A13 LENG8 HNRNPF TECR ZNF7 TGFBR2 UQCRQ DKK3 ARHGAP1 RSPRY1 AP2A1 SRSF9 CDK9 ATP5F1D VPS13D DYNC1I2 UBC TPM3 TAGLN DDIT3 WLS UBE2J2 ZNF384 FER YPEL3 GALNT11 WDR11 DHX15 MAML2 MRE11 KBTBD2 STK11 MAP2K7 NDUFC1 CDC42EP3 ZSCAN21 ITGA7 ZRANB2 TNXB LTBP3 SLMAP GUK1 PDGFRA EML4 GREB1 CDKAL1 UQCC2 PDZD2 UBE2S MDM4 DYNC1H1 POLD2 SETD5 CDV3 ARPC5 FCRLB ZBTB20 PKIG RPL23 TMEM141 IRS2 SMOC2 FAM13B NEK1 KARS1 APOL6 WASHC3 TPI1 TMSB4X ACTB DCTN4 GRPEL1 AAMDC ARMCX3 PRRT1 NENF CNTN1 PRELID1 CKAP5 PSMC6 NELFCD RND3 FGD4 PLD1 CFD ZNF714 CTDSPL TXNL4A YME1L1 CAMK2N1 H2AC20 TSLIG3B SHF FAM204A TCEAL3 G3BP1 ORMDL1 PPME1 SMAD9 EGR3 SPART ATP5MJ S100A11 GLRX3 DRAP1 MRPS14 ZNF680 DRC9 TSPYL2 MACF1 COL1A1 LCORL CBX5 RSBN1L RNF168 FIS1 SMIM26 TPM2 NXNL2 MGP SIRT2 EIF2B1 IER2 RSBN1 TXNDC9 PPFIBP1 SPCS1 SLC7A1 GUCY1A2 CHST12 PRR14L SYPL1 MICOS13 CDIPT GABARAPL2 TRAPPC12 WBP4 NPLOC4 RERGL GSTO1 COBLL1 FHIT NOTCH3 PSMC1 COX5B CRIP2 UBA2 MRPL51 FBXW11 ACTA2 SAP30BP LRRC17 TJAP1 PAWR TMEM243 PHF3 PRDX5 TDP2 SMURF2 GRINA HNRNPU FAM91A1 SOD1 EMG1 LMCD1 IAH1 ORAI1 WIPF3 CKLF ERP29 UBTF ZFYVE16 HGSNAT HCFC1R1 ZCCHC7 IDI1 BAMBI MPZL1 SPARCL1 SMARCA1 NIPBL ZBTB7A LTB4R ZNF146 SBDS LYRM9 KANSL1 BBIP1 COL4A2 ZNF721 LRCH3 FIGN MIDN WSB1 ZBTB4 IGFBP6 C1R CETN2 POLE NHERF2 ZXDC MITF CCDC12 C8orf82 H2AZ1 CUTA C1orf52 MTRF1L CHMP2A TNS2 SYNPO2 ACTN4 ENKD1 ROCK1 CPSF1 PIK3R1 SNRNP200 PIN1 BCL7C EID1 TTC3 ATP5PF MFGE8 CEBPZ NR4A2 VPS13C MTMR4 TIPARP HELZ CBX3 PRKCA JAK1 GNG11 ALKBH7 NHLRC2 CYCS JUND POLR1F SF3A2 RAD50 CBS ZFAND6 BBX TM4SF1 DENR SLC25A37 ZNF331 MATR3 C1QTNF1 ZNF140 CCNC LGALS8 SMARCC2 APEX1 GNG12 PMF1 UBP1 EIF4B MAP3K20 KDM2A NRGN SLC38A2 RPS27L MYLIP GPI RAN PRDX3 ATP5PD C8orf33 CKS1B MRPL57 TRIQK DNAH14 CITED2 MYH9 CA11 PFN1 COX8A IST1 RAMP1 MYADM NAA50 HERPUD1 CWC27 TCIM TRMT112 CRIPT EPB41L5 HES1 PNPLA2 TMEM50B AKAP13 NDUFB2 MAP1LC3B FAM229B CNN3 MYL12B TRAPPC11 ATP11C FNDC3B RIOK3 SLC35A3 UACA COX20 RAC1 GKAP1 UCK1 RHOC IFRD1 FOSB CEP85L BRD1 HSPA8 RGS5 SP100 RCN1 REXO2 ZZZ3 SSBP1 NDUFAF3 RHOB SLC8A1 KLHDC8A MXRA7 POLR2J KIT ITGA1 CREBBP BABAM1 FXYD6 TAFA2 USP28 EEF2K LZIC AHCYL1 PABPC5 TBX3 MSRB2 PCID2 NELFE ZNF451 ISCU AP2M1 COL3A1 CNTLN OAT KGD4 PALM2AKAP2 COG2 MYG1 PHLDB2 MISO1 NFE2L2 POLR2A RCN3 PRDX6 HNRNPA3 KMT5B YWHAH PSMA7 PTEN DCUN1D4 ZMYM5 ATP5ME CPAP BCL6 ZNHIT6 LSM14A NDUFB10 NOP10 SEC62 FLCN MYL6 NMRK1 LRRFIP2 SPATA20 POLR2H DLG3 NR3C1 ABCA9 P2RX7 DPH7 TGOLN2 ACTR10 YIPF6 HLA-C BCLAF1 PRR12 PSME1 SSU72 SHPRH EDRF1 CARHSP1 TOMM20 IRF1 MYCBP2 RBM33 ZCCHC2 TGFBR3 ANKS1A LTBP4 SMS CFAP36 RNF145 PNISR FHL5 PSIP1 SPAG7 ADGRA2 SMARCAD1 EBAG9 RPAIN CSNK1E SLC7A2 SIVA1 SIRT6 SORT1 OBSL1 CYBA ISLR MGST3 FARP1 TAGLN2 ECE1 CNBP APP RABAC1 CDK7 PEX1 IFI44 HES4 FOXL2 ATP1B2 GPX3 ERBIN PPP1CC BCL2L2 HEBP1 CHERP TRIR SFPQ ATL2 GNG5 COMMD7 DMKN TRAPPC1 BSG MCFD2 RPS2 CALCOCO2 SEPTIN8 MICOS10 AP1S2 PDGFRB DPM1 CTSA SREK1 GRWD1 MAP3K7CL EPN1 GNG2 USE1 BGN RBM12B CASK ING1 POLD4 TMEM115 PDS5A VMP1 N4BP2 MXD4 NFU1 CYB5D2 COL6A3 ITM2A COL14A1 PPP3R1 MRPL52 ADAMTS1 ABHD14A PHLDB1 INSR ZFAND5 PWWP3B PTK2 SRSF1 TMEM18 TCEAL2 KLF9 AP3B1 UBE4B RNF111 OSBPL8 DDX21 NAA35 GTF2I MED29 RPL36AL TIA1 MXI1 LRRC49 HAUS2 GPX1 POLK AKR7A2 BDH2 POLR2C HNRNPDL PALLD MSN BPTF CTCF TAOK1 LYST HOOK2 SOD2 KPNA4 TUBA1C NRP1 CIAO2A PRKAA1 GLS IBTK ID1 MBNL1 U2SURP RESF1 NDUFB1 MRPL22 CLPTM1L DDX1 NDUFC2 PRPF40A ANXA1 PCSK5 NQO2 PPP1R3E PROS1 DNAJB1 SOD3 SNRNP70 UBAC1 PAM LTAP1 EIF2D LLPH NUB1 ITSN2 THUMPD2 U2AF1 RPL21 SLC2A3 SHARPIN SERPINH1 NTMT1 IGF2 DYNLT1 SELENOM UBXN7 SPTBN1 FERMT2 ANXA2 ANKRD10 INPP4B SMYD4 PPP1R7 FTH1 RSF1 GNAS SLC39A13 GMPR2 ADIRF MYO1B LY6E BOLA3 MT1E FNDC5 LARP7 ATF3 SEPTIN4 PTPN23 LTBP1 ZNF32 SMG1 TIMM13 MSRB3 DMWD UBE2I PXMP2 EPS8 ST6GALNAC6 DAZAP2 SOCS3 GNB2 IREB2 CCT3 GUCY1A1 GNAI2 RPS5 GADD45B ZHX1 TOB1 APLP2 C12orf75 PHF6 BAX DARS1 ZNF493 ZFX SCFD1 PKD1 GEM BUD31 CARD16 SPOP ROCK2 TNPO3 DNAJC7 ACAT1 VEZT IGFBP4 GALNT17 CD59 DNAJB6 HMGXB4 SLC3A2 IFITM2 CD151 COQ7 KRT10 UBE2A YBX1 DDAH2 RGCC MEAK7 ZNF354A TBCB NID1 GTF2F2 MFAP4 ARMH4 CFAP97 ZCCHC9 SLC25A3 SEC61G ERO1B TSPO ARMC1 RPL36 C19orf53 RPL22L1 SLC25A45 BLTP1 ANXA5 PLEC POLR1D SQSTM1 KRTCAP2 BCAS2 CAVIN2 ATP5F1B RNASEH1 RRAD ZNF655 ABHD3 BRD2 CPED1 JMJD1C MPC2 SYNGAP1 AP1G1 CWC25 LETMD1 HILPDA CLIC1 ASXL3 OXSR1 B3GALT6 PSPC1 SF3B6 DYNC1LI2 SRSF10 ESAM ANAPC4 SLC66A3 COX7B DFFB APOA1 PPWD1 BECN1 EIF2AK4 GON4L POR TSSC4 TFG NAPEPLD CCT2 PRDX2 MT2A ATP5MF POLR2K SDCBP SEC11C ECHDC1 KIDINS220 CFAP298 NME3 CSRP2 HDAC6 ANAPC11 EIF4A2 WFS1 CIRBP RASL12 MRPS6 SNU13 FHL1 REV1 ARID5B TOMM5 EBNA1BP2 INO80 TCEAL1 MIMS2 THBS1 ATP6V1D PDGFD PLCXD3 MAP4 FBXO11 FAU NCOA4 UBQLN1 ARFGEF1 GXYLT1 COX17 STRAP ITPR2 ZFHX3 SLC35B4 MAP4K5 RERG CELF2 TMEM204 CHMP4A SMNDC1 DOCK1 FKBP3 FLNA WDR35 ZNF708 TLK1 FAM162B DDRGK1 RRAS SPINT2 NDUFAB1 PIN4 SIK2 ETFB PTPN1 AKIP1 CPEB2 ZNF706 PPA1 ISG20 WNK1 MAPRE2 ILK PRKG1 LARP1 NDUFB7 IGFBP7 NDUFA2 PIK3CA PARP14 CCAR1 FKBP5 KCNA5 ECHDC2 SNAP23 GTF2H5 PHF5A ATP6V1G1 ABHD2 SESN3 CCDC30 FKBP9 PPP2R5A COPA GSE1 TMEM165 DSTN ERRFI1 SPARC BCKDK PPP4C ZNF302 CAMSAP2 EZR C6orf62 NPHP3 BBLN TMEM14C SRP14 ARFGAP3 PA2G4 CRISPLD2 PCMTD1 SRSF7 PPP1R14B PTGFRN PTMA ZNF407 SPCS3 GSTK1 SF1 CAP2 TULP3 SMURF1 IFIT3 C21orf58 THBS2 EBF1 ZCCHC17 DROSHA PDCL3 MYC TIMP3 FLOT1 NDUFA11 ERCC6L2 STRN3 NPDC1 SEC14L1 CCNDBP1 SPG7 SNCG ANKRD37 CENPT DNAJA1 AKAP9 SOX5 ADRA2A RNF115 UGCG DAP ANO6 TRAPPC3 UBE2V2 TRIM23 SLC33A1 FSHR NFIA EIF4A3 PPP1R37 GALT CALM2 DNPH1 FSTL3 PLEKHH3 TAPBP PIK3C2A TRMT10C SKIC3 SNRPF SDR39U1 NFYC BICD1 CRTAP EPM2AIP1 THUMPD1 ZNF431 VCL HINT1 SPATA6 SELENOS SLC71A1 PLPP5 F3 WASL MTX2 TIMM9 MBD2 VDAC3 ETFDH ATP5IF1 MED1 IK TLE1 ABI2 AP3M1 DYNC2I1 CITED4 PSMA1 RHOJ IFI27 GDI2 GJC1 YWHAQ YTHDF3 GLUL PDK4 DNAJC2 FSTL1 ZNF160 DTWD1 S100A4 PPIC BNIP3L MOAP1 RBFOX2 MAT2A EIF2S2 NCKAP5 HMGN2 MAP1B VPS45 GATD3 ACP1 ATXN3 KLF2 RNF152 NRP2 ARB2A PSMB6 TSPAN14 ABHD17A MAPK1IP1L RPL4 COPS9 SLC75A1 KLC1 F10 CALM1 RCHY1 FRG1 CDK2AP2 RBM3 ABCF1 CD40 ZDHHC12 CDC40 NDNF PHF20L1 NSG1 SRSF3 PYURF CST3 NR4A1 ECM2 COX7A1 DCTN1 RTN4 MT1A PNPLA8 IRF9 CXCL12 AFDN HSF1 B2M TBX2 A2M INTS1 IPO5 HP1BP3 CLIP2 SLIRP TRMT2A BTG1 DMAC2 MT-ATP8 WDR6 SERP1 PPP1R14A WDR3 OXR1 SAYSD1 BMPR2 MRPL20 ATP6V0A2 NDRG2 MKLN1 PLS3 ARHGDIB CEBPB NDUFV1 LPCAT2 CPEB4 WDR83OS KLHL23 LBH GTF3A CD164 TAF9 SET MCAM DYNLL1 EIF2S1 EIF3J H4C3 PAXX TINAGL1 FZD1 SLC25A11 RAD21 SERPINE2 G0S2 XRN1 RAPGEF5 NT5C ST3GAL4 DDX3X C12orf57 STMP1 ADGRF5 BNC2 NDUFS4 ZC3HAV1 FKBP14 SND1 LSM7 DPH5 POMP SLC9B2 KIF2A CTDSP1 HOXC9 DNTTIP1 LSM3 GADD45A SULF2 LYPLAL1 GTF2IRD2 TNIP2 ZNF532 RYK ANKRD11 ERH PRKAR2B SNED1 CHMP3 PDE1A OCIAD2 CAPZA1 MYL9 ZNF691 TOPORS WDFY3 PNN BTG2 WBP2 TBC1D1 RSRP1 PSD MBNL2 LTA4H SMC5 AXIN2 NRBP1 CLK4 UBE2K RGS16 BCAT1 FBXW8 ARHGDIA NFIX LDHB LDHA DUSP1 ELP5 MEF2C PIAS2 BTF3L4 PSD3 HSDL2 TFDP2 TBCA CSKMT MAGOH TRMT13 ARHGEF12 ARL6IP4 NDUFA3 HSPA9 CHD9 ATP5MK RNASEH2C CLPX CPE GPBP1L1 MKKS TMEM184C PHC2 ITSN1 ERCC1 ELF2 RAB18 MTDH HSD17B12 CD22 DPYSL3 SAT2 IGFBP2 EIF3F XPC RAB11A HAX1 TMEM59 GGCT OSGEPL1 UBE3A SKI TENT2 CETN3 SNRNP40 USP11 LEPROT STAT3 SRP9 LTN1 SGSH DHRS4L2 CCT8 SNCAIP BUD23 TRIB2 FRY XAF1 GAPDH BTBD8 NSFL1C SEPTIN1 FAM162A CDKN1B NAP1L4 CCN2 CTSL PLAGL1 CAMTA1 PGF RBIS TPRA1 MLLT3 FAT1 CCDC90B DEGS1 CCDC6 STARD3NL REEP3 PPP1R10 TCTN1 ITGB1 CHCHD10 PSMD4 FAM177A1 AK1 CCN1 WDR33 NEXN EIF4H CAVIN1 EML5
Column: 41467_2020_14936_MOESM3_ESM.xlsx-ddx4-Supplementary_Data_2_Cell_Ranger_metrics_and_gene_expression_analysis_of_sorted_ovarian_cortex_cells
Caption: isolated such cells using polyclonal Ab (ab13840, Abcam) targeting the C-terminal domain of DDX4 protein11,13,14,**2**  Supplementary Dataset 2

Genes (564): NSD1 HES1 SPON2 CXCR4 RBPJ PABPC4 JUNB TYMP YTHDF2 ARHGDIB COL14A1 DYNLT1 ZFYVE21 ID2 SAT1 PARVB APOA1 SDHA STAT3 IDS S100A13 MT1M TPRKB ADCY7 IFI44L ARL4A GNG5 POLR2M ACTA2 NDUFS4 CTSS SYNPO2 TAGLN2 DDIT4 HSPA6 DNAJC3 NT5C3B DUSP11 FUZ ZFAND5 NRGN NR4A1 GNB5 TENT4B MAP1LC3B ZBTB35 PLAT RBM26 TMEM141 LSM7 VDAC2 SMC4 TRIR IGF2 TNMD PSMB6 NHERF2 TXNL1 SMC1A H1-2 NINL NBL1 MAOA VMP1 CD52 HLA-A MRPL54 BTG2 FES FEZ2 PPP2R2A IFI27L1 SMC3 UNC45A COMTD1 FBXO33 H4C3 MAP3K20 CCL26 FAM162A UCHL1 PPDPF CDCA4 EIF3M MAG SSBP4 AK2 APCDD1 TUBB TADA3 RASD1 TRNAU1AP PFN1 CEP112 KIF22 NDUFA3 DNAL1 PWWP3B CFLAR NF1 HMGXB4 TUBA1B HNRNPC ALDOC PLEKHA5 G0S2 CEBPB TRIM4 VWF COQ10B ZEB2 VPS37A GNAS COL6A2 RBBP7 NR2F1 RFXANK PNRC1 CLEC11A MRPL21 IMPA2 METTL23 PGP CDKN1B TXNIP ELP5 ARL1 SERTAD3 PRP4K NPM1 CCN1 MYL6 CCNH PPP1R2 UBAP1 ACP5 DMAP1 ARMCX1 MED10 RAB8A PLD3 HILPDA IMPDH2 AAMDC HLA-B RNF126 COX4I2 CLTA PLTP CMTM3 MIEN1 HNRNPA1 TSC2 AKIP1 ATP6V0E1 CPSF2 NUDT4 DUSP1 IP6K2 KANK2 ITPA MPRIP PDGFD JUN ATRX RPS17 ECHS1 HLA-C RNF13 RESF1 MPG ARFIP2 IRF1 PPP2CB TMEM70 PPM1A ATP5F1D SPRR2F CSNK1D GNA12 METTL9 KRTCAP2 ASH1L ZNF165 CDC5L PDLIM1 ADAR S100A16 COX7A1 C19orf53 SP100 CST3 CTDSPL LTBP3 PPHLN1 UBB IGF1 ZCRB1 RPN2 TMEM256 SYVN1 SERP1 S100A6 ZMPSTE24 ACIN1 LTA4H MSRB2 LAMTOR4 SERBP1 PAXX CRK RAB7A RAB5IF BCKDK ELOC MOSMO NAMPT TGIF1 TAF3 ATAD2 BOLA3 AP1S2 HEBP1 ANKRD37 PSME2 PDLIM3 CSDE1 SUPT20H PRDX2 IGFBP6 HSDL2 CENPC GSAP CHD1 CLEC2B STX4 TIMM8B PLPP3 SFRP4 COX11 COQ8A DDX4 UBE2L6 DTWD1 WDR33 CCNI CHMP4A WDR70 FKBP9 CPNE3 CXCL12 B3GAT2 DES MRPL28 XRCC1 NDUFB3 NKG7 PLIN5 RGS2 MT1X MAP4K5 LIG1 IFITM1 FXR1 ERLEC1 KRT19 FBXO32 BTG1 MRPL43 SUGP2 HBP1 ARHGDIA RABGAP1 SUN2 ZC3H13 TMEM176A MTERF2 H2BC12 GADD45G S100A11 BRI3 NDRG2 MRPS26 PPIA UMAD1 CAV2 PIGC CEP290 EMP3 VCAN MYH9 MPC1 THBS1 UBE2V2 RAD23B PENK SMIM11 RSF1 MDM4 ENO1 TRIOBP MRPS21 UBE2N IPO9 H2AZ1 BOK TATDN1 SYTL4 VPS39 DCUN1D1 XRRA1 SERPINE1 FABP5 ZFAND6 FBXW5 ARFRP1 VSTM4 STMP1 BET1 SIAH2 IGFBP4 ZMAT2 STX5 MT1E PLEKHH2 ISG15 PLEKHA4 ATF4 HAGH IDH3B CKLF ITGAE SPCS1 MT2A MIDN RBM39 COPS5 FAM50A JTB HACL2 ANXA1 IDH3G INPP1 NFKBIZ TOX4 WAC TNFRSF14 CYCS NPEPPS HCST SERINC1 MARCKSL1 FBLN5 DDX52 CCL5 KLHDC8B ATP1A1 YIPF6 HNRNPA0 FDPS RPA3 IK ODR4 RPAIN CYB5A CUX1 LRIF1 MGMT AKAP13 SUPT5H MTHFD1L LYRM1 PSMC3 POLR2B GEM HAND2 NET1 ICE2 RNF213 CCN2 PPTC7 BAG3 NDUFB11 BEX2 TSPO S100A4 PFDN4 PTN ANKRD12 CRIP2 USE1 DNAJC27 RSU1 B2M PSMA4 TXN2 RRAD FKBP10 DNAJB14 MMADHC GADD45GIP1 CCNL1 ANXA4 RER1 SPARCL1 IGF2BP2 MBIP CYBA PPP1R16A VPS36 NHLRC3 EXOSC10 PABPN1 COX14 DNAJC17 TSPYL2 TAF1D IGFBP7 DPY30 DGCR6L TMEM109 CTSK CRIP1 PURA WDR1 C11orf58 LAMB2 XPO1 TM4SF1 ADAMTS6 GPX1 SSRP1 PRTFDC1 NCOA4 SRGN APOC1 NUCKS1 DAP THBS2 ATP5MF TBL1XR1 FLNA RNMT HIPK2 ATP2B1 SMIM10 TBCB PSMF1 PSMB5 KLF2 PPIP5K2 ANAPC16 SERHL2 ETS1 CWC27 GABARAPL1 TPPP3 MRPL41 SLC6A6 MRPL33 SMARCE1 SLC40A1 FGF7 PSMB9 TIMP1 PIGT ST3GAL4 NSDHL FIBIN BNIP3 TCEAL9 ARID4A DTD1 GABARAPL2 UFD1 APEH TMSB15B CD44 HMOX1 POLR2J3 CCBE1 BAZ1A DGUOK MGP SLC25A46 PPP1R18 GNL1 PWP1 ZFC3H1 PEG10 SEPTIN11 DCTN3 TCEA1 CITED2 PNN IGBP1 SPRY1 EIF3A COLEC11 NFIA CIAO2B RSL24D1 SLC38A10 ATF6B SNRPA LYZ AP2S1 DMAC2L CD59 STX6 KPNA5 MAFF TINAGL1 ANKRD36C ST13 MAT2A DYNC1LI2 ZBTB43 MVB12A AHNAK TSEN34 SEC31A ZFAND2A ABCC3 DPP8 ZFP36 FHL2 PTPN23 APOLD1 ECH1 TCEAL3 GSTO1 NHP2 RGS3 EIF4A3 CDKN1A NDUFC2 PCNA RALBP1 MX1 TAX1BP3 HNRNPA2B1 YWHAQ ZCCHC9 PDK2 SMIM7 SSR1 CYB5R3 CD74 ATP1B3 BCLAF3 HES4 COL6A3 TMEM208 ORAI2 ITGB3BP MIER1 ZBED6 TPRA1 RTCB UBE2W S100A10 ATP6V1H CCDC124
Column: 41467_2020_14936_MOESM2_ESM.xlsx-ddx4-Supplementary_Data_1_Cell_Ranger_metrics_and_gene_expression_analysis_of_unsorted_ovarian_cortex_cells
Caption: were sequenced in parallel. After quality control and filtering (see Methods), a total of **1**  Supplementary Dataset 1

Paper: PMC7052271
